Source: Rummagene, which extracts columns of genes from supplementary tables. Genes are given as human symbols even where the study used another organism, and not in the table's order.

Genes (18): AFF4, BCAS1, CLCN7, COMMD5, GABBR2, HINT3, HSPE1, INTS14, KRT86, LYPD1, MRPL21, NBPF8, PCDHA1, PERP, RPL8, SPTSSB, TAGLN, THEM4
Column: S2048679016000082sup001.doc-1-Gene_Symbol
Caption: click here to view supplementary material

Genes (265): ACO2, ACTG1, ALDOA, ANKRD37, ANLN, APLP1, APP, ARSA, ASF1B, ASNS, ASPM, ASS1, ATAD2, ATF4, ATG4B, ATP2C1, AURKA, BACE2, BARD1, BIRC5, BLM, BUB1, C1R, C5orf46, CAPG, CAPNS1, CCDC15, CCDC47, CCDC80, CCN4, CCNA2, CCND1, CCNE2, CCNF, CCS, CD151, CDC20, CDC25B, CDC42EP4, CDC42EP5, CDC45, CDC7, CDCA2, CDCA5, CDCA8, CDK2, CEBPD, CEMIP, CENPE, CENPF, CENPU, CEP55, CHAC1, CHCHD10, CIP2A, CKAP2, CKAP2L, CLMP, COBLL1, COL6A2, COMT, COPG2, CRELD1, CSE1L, DACT1, DALRD3, DCBLD2, DCN, DDIAS, DDX39A, DDX47, DEPDC1, DIAPH1, DKK1, DLGAP5, DOCK10, DONSON, E2F2, E2F7, EDIL3, EFEMP1, EIF6, EPHA2, ERI1, EXO1, EZR, FAM111A, FAM162A, FAM168B, FANCD2, FASTK, FBLN1, FBXO5, FEN1, FOXM1, FYTTD1, G6PD, GAS2L3, GINS2, GOLIM4, GPAA1, HAUS8, HERPUD1, HFE, HJURP, HLA-F, HLA-G, HM13, HMGCR, HNRNPC, HROB, HSPB6, IDH1, IFITM2, IL32, ILK, ING3, INHBE, INTS14, IPO11, ISY1, JADE2, KIF11, KIF14, KIF15, KIF2C, KIF4A, KIFC1, KLF11, KNTC1, KRT16, KRT17, LARP4B, LDOC1, LGALS3BP, LIG1, LMCD1, LMNB1, LMNB2, LOXL3, LRP8, LRR1, MAEA, MAGED2, MCM3, MCM4, MCM8, MCTS1, MED16, MEDAG, MELK, MIB2, MIS18BP1, MND1, MNS1, MSC, MSN, MVP, MXD3, MXRA8, NCAPG, NCAPG2, NCEH1, NEDD9, NEMP1, NET1, NGRN, NIPSNAP1, NNMT, NOMO3, NUP205, NUSAP1, OIP5, OPLAH, P4HA2, PBK, PCK2, PCLAF, PCNT, PDGFRA, PDLIM7, PGAM1, PGAM4, PKMYT1, PLAC9, PLCG1, PLK4, PLXNB2, POLA1, POLA2, POLD2, POLQ, POTEE, POTEM, PPM1M, PRDX2, PRMT2, RAD21, RAD51AP1, RBBP8, RERE, REX1BD, RNASEK, RNH1, ROR1, RPL7A, RPL8, RPN2, RRAS, RRM1, RRM2, RTL8B, SAFB, SFRP1, SGO1, SLC1A5, SLC20A1, SLC29A1, SLC29A4, SLC33A2, SMC2, SMC4, SNRPN, SPC24, SPG21, STIL, STMN1, SUPT16H, SYTL2, TAF15, TAGLN, TCEA2, TCTN3, TES, TGFBR3, THAP10, TIMP3, TJP2, TOP2A, TPX2, TRIB3, TRIP13, TSPAN3, TSPO, TUBB2B, TUFT1, TXNDC5, TYMS, UBE2C, UBN1, UBR7, UBTD1, UHRF1, VKORC1, VPS28, WDR1, WDR62, WRNIP1, XPO4, XPOT, YIPF3, ZMAT5, ZNF503, ZW10, ZWILCH
Column: S2048679016000082sup001.doc-2-Gene_Symbol
Caption: click here to view supplementary material

Paper: PMC4891697
